Gene lists read by software from the paper's tables and supplementary files (Rummagene). Names were converted to human gene symbols, whatever the organism studied; row order is not kept.

Genes (5): IL3RA, CD14, ITGAE, ICOS, CD33
Column: main.nxml--PE-Cy7
Caption: oral cancer. Some of the important genetic markers for oral cancer are listed in **Table 2**  List of some genes, which have been found to play a significant role in the development of oral carcinomaCCND1CTTNFADDORAOV1TP53FAK/PTK2PIK3CASOX2EGFR

Genes (8): LTO1, CTTN, EGFR, SOX2, TP53, CCND1, FADD, PIK3CA
Column: main.nxml--Gene

Paper: PMC6218671
